Gene lists read by software from the paper's tables and supplementary files (Rummagene). Names were converted to human gene symbols, whatever the organism studied; row order is not kept.

Genes (6): C6orf47, MSH5, PRB3, GPANK1, CLIC1, BAG6
Column: VMS3-11-e70341.nxml-TABLE_1-Group; VMS3-11-e70341.nxml-TABLE_2-Group; VMS3-11-e70341-s001.docx-2-Groups

Paper: PMC12032530
